Paper: PMC8523818
Gene lists read by software from the paper's tables and supplementary files (Rummagene). Names were converted to human gene symbols, whatever the organism studied; row order is not kept.

Column: fgene-12-718890.nxml--Nearest_gene
Caption: SNPs associated with TL of European ancestry are presented in **Table 1**  Characteristics of SNPs used as genetic instruments for TL in the present MR studyBetaPARP1TERCNAF1TERTPOT1STN1ATMDCAF4STMN3ZNF208RTEL1SENP7MOB1BCARMILPRRC2ATERF2RFWD3
Genes (16): ATM, CARMIL1, DCAF4, MOB1B, NAF1, PARP1, POT1, PRRC2A, RFWD3, RTEL1, SENP7, STMN3, STN1, TERF2, TERT, ZNF208
